Paper: PMC3903472
Gene lists read by software from the paper's tables and supplementary files (Rummagene). Names were converted to human gene symbols, whatever the organism studied; row order is not kept.

Column: pone.0082185.s003.doc-0-Unnamed_0
Caption: a persistent amplification in chromosome 20 (Figure 1) that was obtained with our samples (**Table S3**)  Comparison of this study's CGH data with those from Lassmann et al. genes' list. (DOC)  Click here for additional data file
Genes (40): ANOS1, ATM, AURKA, BCL2, BRCA2, CLIP2, CSE1L, CTDP1, CYP24A1, DCC, DMBT1, E2F5, EGR2, EXT1, FLII, HIC1, INS, LAMA3, LLGL1, LPL, LRRC32, MAP2K5, MET, MYBL2, MYC, NCOA3, PCNT, PRPF6, PTPN1, RAF1, RB1, RFC2, SP6, STS, THRB, TNFRSF6B, TOP1, TOP3A, TPD52L2, ZNF217

Column: pone.0082185.s004.doc-0-Unnamed_0
Caption: that most of these markers are indeed subject to alterations in our study group (**Table S4**)  Comparison of this study's CGH data with CAN genes' Sjoblom list. (DOC)  Click here for additional data file
Genes (62): ABCA1, ACSL5, ACTL9, ADAM29, ADAMTS15, ADAMTS18, ADAMTSL3, APC, CD109, CD248, CHL1, CNTN4, CSMD3, EDRF1, EPHA3, EPHB6, ERCC6, EVL, EYA4, FBXW7, GALNS, GNAS, GUCY1A2, H1-5, HAPLN1, KCNQ5, KMT2C, KRAS, LGR6, LMO7, LRP2, MAP2, MKRN3, MMP2, NF1, NPAP1, OBSCN, P2RX7, P2RY14, PHIP, PKHD1, PKNOX1, PRKD1, PTPRD, PTPRU, RET, RUNX1T1, SCN3B, SLC29A1, SMAD2, SMAD3, SMAD4, SRSF6, TBX22, TCF7L2, TGFBR2, TP53, TTLL3, UHRF2, UNC79, UQCRC2, ZNF442
